Gene lists read by software from the paper's tables and supplementary files (Rummagene). Names were converted to human gene symbols, whatever the organism studied; row order is not kept.

Genes (11): VSNL1 AQP4 GPD1 GRIN2A PMP22 CXCL3 ARC LIF HMOX1 SYT4 MMP9
Column: 13041_2018_421_MOESM5_ESM.xlsx-all-Unnamed_14
Caption: activities of co-expressed mRNAs and lncRNAs (Fig. 4c). By setting a cutoff of p-value< 0.0**5**  Table S5. List of enriched GO terms of co-expressed mRNAs and lncRNAs with validated mRNAs. (XLSX 23 kb)

Paper: PMC6297964
